Paper: PMC9883452
Gene lists read by software from the paper's tables and supplementary files (Rummagene). Names were converted to human gene symbols, whatever the organism studied; row order is not kept.

Column: 41420_2023_Article_1321.nxml--Readers
Caption: human cancers. The related signaling pathway on YTHDF1 in cancer progression were shown in **3**  YTHDF1 works as diagnostic biomarker and therapeutic target in patients with cancerEIF3CFOXM1E2F8PKM2/ATG2A, ATG14FZD5GLS1USP14FZD7EGFRCDK2, CDK4, and cyclin D1TRIM44Cyclin B1RANBP2HK2ARHGEF2CNOT7TRFCc-Myc
Genes (8): HNRNPA2B1, HNRNPC, RBMX, YTHDC1, YTHDC2, YTHDF1, YTHDF2, YTHDF3

Column: 41420_2023_Article_1321.nxml--Targeted_gene
Genes (15): ARHGEF2, CNOT7, E2F8, EGFR, EIF3C, FOXM1, FZD5, FZD7, GLS, HK2, MYC, PKM, RANBP2, TRIM44, USP14
